Paper: PMC13383157
Source: Rummagene, which extracts columns of genes from supplementary tables. Genes are given as human symbols even where the study used another organism, and not in the table's order.

Column: v1.xml-TABLE_3-Gene; v2.xml-TABLE_3-Gene
Genes (11): BAP1, KDM5C, MTOR, PBRM1, PIK3CA, PTEN, SETD2, TP53, TSC1, TSC2, VHL

Column: ADVS-9999-e76622-s002.xlsx-Sheet1-Table_S1_Differential_expressed_gene_comparing_tumor_tissues_with_matched_adjacent_normal_kidney_tissues; ADVS-13-e76622-s003.xlsx-Sheet1-Table_S1_Differential_expressed_gene_comparing_tumor_tissues_with_matched_adjacent_normal_kidney_tissues
Genes (2154): A4GALT, AATF, ABCA1, ABCA3, ABCC1, ABCC3, ABCD1, ABCG1, ABHD17A, ABI3, ABLIM3, ACADL, ACAN, ACBD4, ACD, ACE, ACKR3, ACLY, ACSL5, ACSM5, ACTA2, ACTB, ACTN1, ACTR3, ACVRL1, ADA, ADA2, ADAM15, ADAM9, ADAMDEC1, ADAMTS10, ADAMTS2, ADAMTS4, ADAP2, ADCK2, ADGRA2, ADGRE5, ADGRG6, ADGRL4, ADISSP, ADM, ADM2, ADORA3, ADPGK, ADPRS, ADRA1B, ADRM1, ADSS1, AEN, AFAP1L1, AGER, AGT, AHNAK2, AHR, AIF1, AIP, AKAP17A, AKAP8, AKNA, AKR1C3, ALDH18A1, ALDH3B1, ALDOC, ALKAL2, ALKBH5, ALOX5, ALOX5AP, ALPK2, AMZ2, ANG, ANGPT2, ANGPTL2, ANGPTL4, ANKRD10, ANKRD13A, ANKRD33B, ANKZF1, ANO1, ANO6, ANP32B, ANTXR1, ANXA1, ANXA13, ANXA2, ANXA4, ANXA5, ANXA6, AOAH, AP1S2, AP2S1, AP3S1, APBB1IP, APBB3, APEX1, APLN, APLNR, APOBEC3C, APOBEC3G, APOC1, APOL1, APOL2, APOL3, APOL6, APOLD1, APRT, ARAP1, ARAP3, ARF1, ARFGAP1, ARGLU1, ARHGAP1, ARHGAP17, ARHGAP25, ARHGAP30, ARHGAP31, ARHGAP4, ARHGAP42, ARHGAP45, ARHGDIA, ARHGDIB, ARHGEF1, ARHGEF15, ARHGEF17, ARHGEF2, ARHGEF37, ARHGEF6, ARHGEF7, ARID5A, ARL4A, ARL4C, ARL6IP5, ARPC1A, ARPC2, ARPC3, ARPC5, ARRB2, ARRDC2, ARSA, ARSL, ASAP1, ASCC2, ASF1B, ASPHD1, ATF4, ATF5, ATF6B, ATG12, ATG16L1, ATG16L2, ATL3, ATP11A, ATP2B4, ATP5MC2, ATXN2L, AUP1, AXL, B2M, B3GAT3, B3GNT9, B4GALT5, B4GALT7, B9D2, BAIAP2L2, BARX2, BATF, BAX, BAZ1A, BAZ1B, BCAP31, BCKDK, BCL2, BCL2A1, BCL3, BCL6, BCL6B, BET1L, BFAR, BGN, BHLHE41, BID, BIN2, BIRC3, BIRC7, BIVM, BLOC1S6, BLVRA, BLVRB, BMP1, BMP2, BNIP3, BNIP3L, BOD1, BOP1, BRAT1, BRI3, BST2, BTBD19, BTBD2, BTF3, BTG1, BTN2A1, BTN2A2, BTN3A1, BTN3A2, BTN3A3, BTNL9, BYSL, C11orf24, C19orf53, C1QA, C1QB, C1QC, C1QL1, C1QL4, C1QTNF1, C1QTNF6, C1R, C1RL, C1S, C1orf162, C1orf54, C2, C3, C3AR1, C4A, C4B, C5AR1, C5orf15, C5orf46, CA9, CALCRL, CALD1, CALHM2, CALM3, CALR, CALU, CAMKK2, CAMLG, CANX, CAP1, CAPN12, CAPN15, CAPZA1, CARD11, CARD16, CARD19, CARHSP1, CASP1, CASP3, CASP4, CAV1, CAV2, CAVIN1, CAVIN3, CBFB, CBX3, CCDC124, CCDC127, CCDC146, CCDC167, CCDC50, CCDC74A, CCHCR1, CCL28, CCL4, CCL4L2, CCL5, CCM2, CCNB1, CCND1, CCND2, CCND3, CCNL1, CCNL2, CCR1, CCR5, CCS, CCT8, CD109, CD14, CD151, CD163, CD2, CD200, CD247, CD248, CD27, CD276, CD2BP2, CD300A, CD34, CD36, CD37, CD3D, CD3E, CD4, CD40, CD52, CD53, CD58, CD63, CD70, CD74, CD81, CD84, CD86, CD8A, CD93, CD99, CD99L2, CDC16, CDC25B, CDC34, CDC37, CDC42EP1, CDC42EP5, CDCA2, CDCA7L, CDH13, CDH2, CDH4, CDH5, CDH6, CDHR1, CDHR5, CDK10, CDK17, CDK18, CDK19, CDK2AP1, CDK7, CDK9, CDKN1A, CDKN1B, CDKN2B, CDKN2C, CEBPB, CEBPD, CEMIP2, CENPB, CEP20, CES2, CES3, CES4A, CFAP36, CFAP96, CFD, CFDP1, CFL1, CGREF1, CHMP2A, CHPF, CHPF2, CHST11, CHST13, CHST14, CHST15, CHST2, CHSY1, CIAO2B, CIMAP1B, CITED4, CLASRP, CLDND1, CLEC14A, CLEC18B, CLEC2B, CLEC7A, CLIC1, CLIC2, CLK1, CLK2, CLK4, CLMB, CLPTM1L, CLRN3, CLSTN3, CMIP, CMTM3, CNDP2, CNOT11, CNOT8, CNOT9, CNPY3, COA4, COL15A1, COL1A2, COL23A1, COL27A1, COL3A1, COL4A1, COL4A2, COL5A2, COL5A3, COL6A1, COL6A2, COL8A1, COLGALT1, COMMD7, COPE, COPS6, COPZ2, CORO1A, CORO1C, COX4I2, COXFA4L2, CP, CPA3, CPEB2, CPNE1, CPNE2, CPNE8, CPSF1, CPSF7, CREB3L3, CREB5, CREBZF, CREG1, CRIP2, CRTAP, CRTC2, CRYAB, CSAD, CSF1, CSF1R, CSF2RA, CSGALNACT2, CSK, CSNK1E, CSNK1G2, CSPG4, CST3, CST7, CTDNEP1, CTDSP1, CTNNBL1, CTSD, CTSS, CTSW, CTSZ, CUL1, CUL4B, CWC15, CX3CL1, CX3CR1, CXCL10, CXCL11, CXCL16, CXCL9, CXCR3, CXCR4, CXXC1, CYB5R3, CYBA, CYBB, CYBC1, CYGB, CYP2J2, CYP3A5, CYREN, CYRIA, CYTH4, CYTIP, CYYR1, DAB2, DAPK3, DARS1, DAXX, DAZAP1, DBNL, DCAF15, DCTN4, DDB2, DDIT4, DDOST, DDX17, DDX39A, DDX39B, DDX41, DDX49, DDX5, DDX56, DEAF1, DECR2, DEF6, DEGS1, DENND4B, DENND5A, DEPP1, DERL1, DGKD, DGKZ, DGUOK, DHRS3, DIAPH2, DIPK2A, DIPK2B, DIRAS2, DLGAP4, DLL1, DLL4, DMTF1, DNAH11, DNAJB9, DNAJC1, DNAJC22, DNASE2, DNPEP, DOC2A, DOCK2, DOCK6, DOCK8, DOK1, DOK2, DOK3, DOK4, DPCD, DPM2, DPP7, DPP9, DPY19L1, DPYSL2, DPYSL3, DRAM1, DRAP1, DTX3L, DUSP1, DUSP14, DUSP23, DVL1, DYNC2I1, DYNLL1, DYSF, E2F4, EBI3, EBPL, ECE1, EDA2R, EDEM2, EDIL3, EDN1, EDNRA, EDNRB, EEF1B2, EEF1D, EEF2, EFEMP2, EFHD2, EFNA1, EFNB2, EGFL7, EGFR, EGLN3, EHBP1L1, EHD2, EIF1, EIF2A, EIF2B1, EIF2S2, EIF2S3, EIF3B, EIF3D, EIF3G, EIF3I, EIF4B, EIF4EBP1, EIF5A, ELF4, ELK3, ELL2, ELMO1, ELOVL5, ELOVL7, EMB, EMILIN2, EML3, EML4, EMP3, ENG, ENKD1, ENO1, ENO2, ENPEP, ENPP2, ENPP3, ENTPD1, ENTPD2, ENTR1, EPAS1, EPB41L2, EPSTI1, ERAP1, ERAP2, ERBB3, ERF, ERGIC1, ERGIC3, ERICH5, ERO1A, ERRFI1, ESM1, ESYT2, ETS1, ETV7, EVA1C, EVI2B, EVL, EXOC3, EXOC3L1, EXOC3L2, EXOC3L4, EXOSC5, F2R, F2RL3, FAAP100, FABP6, FABP7, FADS3, FAF2, FAM110A, FAM110C, FAM111A, FAM114A1, FAM13A, FAM174A, FAM174C, FAM193B, FAM219A, FAM246C, FAM32A, FAM50A, FAM53B, FAM78A, FAS, FAU, FBL, FBRS, FBXL16, FBXL5, FBXO17, FBXO6, FBXW5, FCER1G, FCGR2A, FCGR3A, FCGRT, FCN3, FDXR, FEM1C, FERMT3, FGR, FHIP1B, FHL1, FHL3, FHOD1, FIBP, FJX1, FKBP10, FKBP11, FKBP1A, FLI1, FLNA, FLOT1, FLT1, FLT4, FMNL1, FMNL2, FMNL3, FN1, FNBP4, FNDC3B, FOLH1, FOLR2, FOXC2, FOXJ3, FOXS1, FPR1, FPR3, FRMD8, FSCN1, FSTL1, FSTL3, FTH1, FUS, FXYD5, FYB1, FYN, FZD1, FZD4, GAA, GABRD, GABRE, GAL3ST1, GAL3ST4, GALE, GALNT1, GALNT14, GALNT2, GAMT, GAPDH, GAS2L3, GASK1B, GBA1, GBP1, GBP2, GBP4, GBP5, GDF6, GDI1, GGTA1, GHDC, GIGYF1, GIMAP2, GIMAP4, GIMAP6, GIMAP7, GIMAP8, GIPC3, GIT1, GJA1, GJA4, GJC1, GLB1L, GLIPR1, GLIPR2, GLIS1, GM2A, GMFG, GMIP, GMPPA, GNA13, GNAI2, GNB2, GNG11, GNL2, GNLY, GNPTG, GOLGA8A, GPC6, GPER1, GPI, GPR176, GPR183, GPR34, GPR4, GPSM3, GPX1, GPX4, GPX8, GRAMD1A, GRAMD4, GRB10, GRIK3, GRINA, GRK2, GRK5, GRK6, GRN, GSAP, GSDMD, GSN, GTF2F1, GTF3A, GTF3C6, GTPBP2, GUCY1A1, GUCY1B1, GUK1, GUSB, GYPC, GYS1, GZMA, GZMB, GZMH, GZMK, H2AC8, H2AX, H2AZ1, H2BC12, H2BC5, H6PD, HAAO, HAPLN1, HAPLN3, HAVCR1, HAVCR2, HCFC1R1, HCK, HCLS1, HDAC3, HDAC7, HERPUD2, HES4, HEXB, HEY1, HEY2, HEYL, HFE, HHLA2, HIGD1B, HILPDA, HINT1, HK2, HLA-A, HLA-B, HLA-C, HLA-DMA, HLA-DMB, HLA-DOA, HLA-DPA1, HLA-DPB1, HLA-DQA1, HLA-DQA2, HLA-DQB1, HLA-DQB2, HLA-DRA, HLA-DRB1, HLA-DRB5, HLA-E, HLA-F, HLA-G, HM13, HMGN2, HMGN3, HMGXB3, HMOX1, HNRNPA1, HNRNPAB, HNRNPD, HNRNPH1, HNRNPUL1, HPCAL1, HPS1, HPS3, HRAS, HRH2, HS3ST2, HSD17B11, HSD3B7, HSF1, HSF4, HSP90B1, HSPB1, HSPB8, HSPG2, HTATIP2, HTRA1, ICAM1, ID2, ID3, IDO1, IER5, IFFO1, IFI16, IFI27, IFI35, IFI44, IFI44L, IFIT3, IFITM1, IFITM2, IFITM3, IFNGR1, IFNGR2, IGBP1, IGFBP3, IGFBP4, IGSF6, IK, IKBIP, IL10RA, IL15RA, IL18, IL18BP, IL27RA, IL2RB, IL2RG, IL32, IL34, IL3RA, IL4I1, IL4R, IL6R, IL7R, ILF3, ILRUN, IMPDH1, INAFM1, INF2, INHBB, INKA1, INO80E, INPP5D, INPPL1, INSIG2, INSR, INTS11, INTS13, IRAK1, IRF1, IRF2, IRF2BP2, IRF3, IRF7, IRF8, IRX3, ISG15, ITGA1, ITGA3, ITGA4, ITGA5, ITGA7, ITGAL, ITGAM, ITGAX, ITGB1, ITGB2, ITPA, ITPKC, ITPRIP, JAG1, JAG2, JAK3, JAZF1, JCAD, JOSD1, JOSD2, JPT2, KANK2, KARS1, KAT2A, KCNE3, KCNE4, KCNJ2, KCNJ8, KCNK3, KCNS3, KCTD11, KCTD20, KCTD3, KCTD9, KDELR2, KDM3A, KDM5C, KDM6B, KDR, KEAP1, KHDC4, KHDRBS1, KHSRP, KIAA0930, KISS1R, KLF6, KLHDC10, KRABD3, KRT18, KSR1, KXD1, LAG3, LAIR1, LAMA4, LAMA5, LAMC1, LAPTM5, LASP1, LAT2, LAYN, LBH, LCAT, LCK, LCP1, LCP2, LDAF1, LDB2, LDHA, LDLRAD3, LEMD2, LENG8, LEPROTL1, LETMD1, LGALS1, LGALS3, LGALS3BP, LGALS9, LGALSL, LGI4, LHFPL2, LHFPL6, LILRB1, LILRB2, LILRB4, LIMD2, LIMS1, LINGO1, LIPA, LIX1L, LMAN2, LMBR1L, LMF2, LMNA, LMNB1, LNPK, LOX, LOXL2, LPAR6, LPCAT1, LPGAT1, LPIN3, LPXN, LRIG3, LRP1, LRRC23, LRRC25, LRRC41, LRRC75B, LRRC8A, LRRK2, LSM7, LSP1, LST1, LTA4H, LTB, LTB4R, LTBR, LUC7L, LUC7L3, LURAP1L, LXN, LY6E, LY86, LY96, LYN, LYSMD2, LYZ, LZTS1, MAF, MAFB, MAFK, MAN1B1, MAN2B1, MAN2C1, MAOB, MAP1B, MAP2K2, MAP3K11, MAP3K14, MAP3K6, MAP3K7CL, MAP4K4, MAP7D1, MAP7D2, MAPK11, MAPK15, MAPK3, MAPK8IP3, MAPRE2, MAPT, MARCHF2, MARCKS, MARCKSL1, MARVELD1, MASP1, MATCAP1, MBD2, MBNL1, MCAM, MCFD2, MCHR1, MCM5, MCM7, MDK, MDM2, MED10, MED15, MEF2C, MEF2D, MET, METTL26, METTL27, MFGE8, MFNG, MGAT1, MGAT3, MGAT4B, MGLL, MGRN1, MGST1, MICA, MICAL1, MICALL2, MLEC, MLKL, MMP11, MMP14, MNDA, MOB3A, MOGS, MORF4L2, MPEG1, MPG, MPI, MPV17, MPZL1, MPZL2, MRGBP, MRPL14, MRPL17, MRPL23, MRPL24, MRPL51, MRPL55, MRPS34, MRTO4, MS4A4A, MS4A6A, MS4A7, MSC, MSN, MSR1, MTA2, MTCL1, MTMR11, MVB12A, MVP, MXD4, MXI1, MXRA8, MYADM, MYC, MYCT1, MYD88, MYDGF, MYEOV, MYL6B, MYO15B, MYO1F, MYO9B, MYOCOS, MYOF, MZT2A, N4BP2L1, NAB1, NABP2, NACA, NAGA, NAGK, NAP1L1, NASP, NBN, NCAPH2, NCEH1, NCF2, NCF4, NCK1, NCK2, NCKAP1L, NCKIPSD, NCLN, NCOR2, NDRG1, NECAP2, NEK6, NELFE, NETO2, NEURL1B, NFE2L3, NFIB, NFIL3, NFIX, NFKB2, NFKBIA, NFKBIE, NFKBIL1, NGF, NGFR, NHP2, NIBAN1, NID1, NID2, NIFK, NKG7, NLGN1, NLRC5, NMB, NME3, NME4, NMI, NMRAL1, NNMT, NOB1, NOL3, NOP16, NOP53, NOP56, NOSTRIN, NOTCH1, NOTCH3, NOTCH4, NOXA1, NPC1, NPDC1, NPM1, NPTX2, NR1D1, NR1H2, NR1H3, NR1H4, NR2C2AP, NR3C1, NRARP, NRAS, NRBP1, NRBP2, NRDC, NRIP2, NRM, NRP1, NRP2, NRSN2, NSA2, NT5C, NT5C3A, NT5DC3, NUCB2, NUDT1, NUDT14, NUP62, NUP85, NUTF2, NXPH4, NXT1, OAS1, OAS2, OAS3, OAZ2, OCIAD2, OFD1, OGA, OGFR, OGFRL1, OLFML2A, OLFML2B, OLR1, OPTN, OR2I1, ORAI3, OS9, OSER1, OSMR, OSTC, OSTF1, OSTM1, OXA1L, P2RX4, P2RY13, P2RY8, P3H1, P3H4, P4HA1, P4HA2, P4HB, PA2G4, PABPC1, PABPC1L, PABPC4, PAG1, PALD1, PAM, PARP10, PARP12, PARP14, PARP6, PARP9, PARVB, PAXX, PBX2, PCBP2, PCDH12, PCDH17, PCDHGC3, PCED1A, PCED1B, PCGF1, PCGF3, PCSK6, PDAP1, PDCD1, PDCD5, PDGFA, PDGFB, PDGFD, PDGFRB, PDIA3, PDIA4, PDIA5, PDK1, PDLIM1, PDLIM7, PDZD11, PEA15, PEAR1, PECAM1, PELI1, PELO, PER2, PES1, PFDN1, PFKFB4, PFKL, PFKP, PFN1, PGAM1, PGF, PGGHG, PGK1, PGLS, PGM1, PGRMC2, PHB2, PHC2, PHF1, PHKA2, PHLDA1, PHLDA3, PHPT1, PHRF1, PHYKPL, PIEZO1, PIH1D1, PIK3CD, PIK3R3, PILRA, PIP4K2A, PITPNB, PITPNC1, PKM, PKN1, PLA1A, PLA2G7, PLAAT3, PLAAT4, PLAGL1, PLAUR, PLBD2, PLCB2, PLCG1, PLD2, PLD3, PLD4, PLEC, PLEK, PLEKHA2, PLEKHA4, PLEKHG2, PLEKHH3, PLEKHM2, PLEKHO1, PLEKHO2, PLIN2, PLK2, PLOD1, PLOD2, PLOD3, PLP2, PLPP1, PLPP3, PLPPR2, PLVAP, PLXDC1, PLXDC2, PLXNA2, PLXND1, PMEPA1, PML, PMP22, PNCK, PNISR, PNMA2, PNRC1, POFUT4, POGLUT2, POGLUT3, POLD2, POLE3, POLG, POLR1D, POLR1E, POLR2E, POLR2H, POLR2J, POMP, POP7, POSTN, POU5F1, PPARD, PPFIA4, PPIA, PPIB, PPIL3, PPM1F, PPP1CC, PPP1R13L, PPP1R14B, PPP1R15A, PPP1R18, PPP1R37, PPP1R3B, PPP1R3C, PPP1R9B, PPP4C, PPT1, PPWD1, PQBP1, PRDM1, PRDX4, PRELID1, PREX1, PREX2, PRF1, PRIMA1, PRKCH, PRKCSH, PRKD2, PRKRIP1, PRMT1, PRMT2, PRMT2IP, PROCR, PROS1, PRPF3, PRPF31, PRR14, PRSS23, PRUNE2, PRXL2C, PSMA4, PSMB1, PSMB10, PSMB2, PSMB4, PSMB7, PSMB8, PSMB9, PSMC3, PSMD13, PSMD3, PSMD4, PSME2, PSMF1, PSMG3, PTAFR, PTBP1, PTGFRN, PTHLH, PTP4A3, PTPN1, PTPN12, PTPN18, PTPN6, PTPRC, PTPRE, PTPRK, PTPRM, PTPRU, PTTG1, PTTG1IP, PWP1, PXDC1, PXDN, PYCARD, PYGL, QRFPR, QSOX1, QTRT1, RAB20, RAB31, RAB32, RAB38, RAB40C, RAB42, RAB8B, RABGGTB, RAC1, RAC2, RACK1, RAD23A, RALA, RALB, RALY, RAMP2, RAMP3, RAP2A, RAP2B, RAPGEF1, RAPGEF5, RARA, RARRES2, RARS1, RASA3, RASAL3, RASD2, RASGRP3, RASIP1, RASL12, RASSF2, RASSF3, RASSF4, RASSF5, RASSF6, RB1, RBCK1, RBM22, RBM3, RBM39, RBMX, RBP7, RBPMS, RBX1, RCBTB2, RCC1, RCC2, RCN1, RCSD1, REEP4, RELA, RELB, RELL1, RESF1, RETREG3, REXO4, RFC2, RFLNB, RFNG, RFTN1, RFXANK, RGCC, RGL1, RGL2, RGS1, RGS10, RGS14, RGS19, RGS5, RHBDF2, RHEX, RHOB, RHOBTB1, RHOC, RHOG, RHOJ, RHOT2, RHOU, RIGI, RIMKLA, RIN3, RIOK3, RIPK2, RIT1, RNASE6, RNASET2, RNF113A, RNF122, RNF126, RNF130, RNF135, RNF145, RNF149, RNF166, RNF181, RNF187, RNF213, RNF44, RNF7, RNPEP, RNPEPL1, ROBO4, RP2, RPF2, RPL10, RPL10A, RPL11, RPL12, RPL13, RPL13A, RPL18, RPL18A, RPL19, RPL22L1, RPL23, RPL23A, RPL24, RPL26L1, RPL27, RPL27A, RPL28, RPL29, RPL3, RPL30, RPL31, RPL32, RPL34, RPL35, RPL35A, RPL36, RPL36AL, RPL37, RPL37A, RPL38, RPL39, RPL4, RPL41, RPL5, RPL6, RPL7, RPL7A, RPL8, RPL9, RPLP0, RPLP1, RPLP2, RPS11, RPS13, RPS14, RPS15, RPS15A, RPS16, RPS18, RPS19, RPS19BP1, RPS2, RPS20, RPS21, RPS23, RPS24, RPS25, RPS26, RPS27, RPS27A, RPS27L, RPS28, RPS3, RPS4X, RPS5, RPS6, RPS6KA4, RPS7, RPS8, RPS9, RRAD, RRAGA, RRAS, RSL1D1, RSL24D1, RSRP1, RSU1, RTL8A, RTP4, RUFY1, RUFY3, RUNX1, RUNX3, RUVBL2, S100A10, S100A11, S100A16, S100A8, S1PR1, SAMD1, SAMD9L, SAMHD1, SAP30, SAP30BP, SARAF, SASH3, SBF1, SBNO2, SCARB1, SCARF1, SCD, SCGN, SCMH1, SCN4B, SCNM1, SCYL1, SDC3, SDF4, SEC14L6, SEC23A, SEC24D, SEC31A, SEC61A1, SEC61B, SEC61G, SEL1L3, SELENOW, SELPLG, SEM1, SEMA3F, SEMA4C, SEMA5B, SEMA6A, SEMA6B, SEPTIN7, SEPTIN9, SERINC3, SERPINA1, SERPINB1, SERPINB6, SERPINB9, SERPINE2, SERPINF2, SERPING1, SERPINH1, SERPINI1, SERTAD2, SETD7, SEZ6L2, SF3A2, SFT2D2, SFXN3, SGCB, SGF29, SH2B3, SH2D3C, SH3BGRL3, SH3BP2, SH3GL1, SH3GLB1, SH3KBP1, SH3PXD2A, SH3PXD2B, SHANK3, SHARPIN, SHC1, SHC2, SHISA5, SHKBP1, SHMT2, SHROOM1, SIAH2, SIGLEC1, SIGLEC10, SIGLEC8, SIL1, SIPA1, SIPA1L2, SIRPA, SIRT2, SIT1, SIVA1, SKI, SLA, SLAMF6, SLAMF7, SLC12A4, SLC12A7, SLC15A3, SLC15A4, SLC16A1, SLC16A3, SLC17A3, SLC17A4, SLC1A3, SLC1A4, SLC22A4, SLC22A5, SLC25A28, SLC25A37, SLC25A43, SLC27A3, SLC28A1, SLC29A4, SLC2A1, SLC2A3, SLC2A5, SLC35E1, SLC35F6, SLC37A2, SLC37A4, SLC38A1, SLC38A10, SLC39A14, SLC41A2, SLC43A3, SLC47A1, SLC5A1, SLC5A8, SLC67A1, SLC6A13, SLC6A3, SLC6A8, SLC75A1, SLC9A9, SLCO2A1, SLCO2B1, SLFN11, SLFN13, SLFN5, SLX9, SMAP2, SMCO4, SMIM10, SMIM3, SMOX, SMPDL3A, SMTN, SMYD2, SND1, SNRNP70, SNRPA, SNRPB, SNRPD2, SNRPE, SNRPF, SNX10, SNX3, SNX33, SNX7, SOD2, SORBS1, SORBS3, SORCS3, SOX18, SP1, SPAG4, SPARC, SPARCL1, SPATA18, SPATA20, SPATS2L, SPI1, SPIRE1, SPON2, SPPL2B, SPRED1, SPRY1, SPRY4, SPSB1, SQOR, SQSTM1, SREBF1, SRGN, SRM, SRRM2, SRRT, SRSF11, SRSF2, SRSF4, SSBP1, SSBP4, SSPN, SSR2, SSR4, ST8SIA4, STAB1, STAP2, STARD3, STARD3NL, STAT2, STAT6, STC2, STIM1, STING1, STK10, STK17B, STK39, STK4, STMN3, STOM, STX10, STX16, STX4, SULF1, SULF2, SULT1C4, SUPT5H, SYDE1, SYNGR2, SYNM, SYNPO, SYTL3, SYVN1, TAF11, TAF1C, TAF1D, TAGLN2, TAMALIN, TAOK2, TAP1, TAP2, TAPBP, TAPBPL, TARS1, TBC1D2B, TBC1D9B, TBCA, TBCC, TBL1XR1, TBL2, TBXAS1, TCEA3, TCERG1, TCF19, TCF4, TCIRG1, TCN2, TEAD4, TENT2, TENT4A, TES, TESK1, TFPI, TGFA, TGFB1, TGFB1I1, TGFBI, TGM2, THBS3, THEMIS2, THG1L, THOC6, TIA1, TICAM1, TIE1, TIMD4, TIMM9, TIMP1, TIPE1, TIPE2, TK1, TLCD3A, TLR2, TLR3, TM4SF18, TMC8, TMCC1, TMCC3, TMED2, TMED9, TMEM132A, TMEM140, TMEM176A, TMEM176B, TMEM184B, TMEM200A, TMEM200B, TMEM204, TMEM208, TMEM214, TMEM243, TMEM258, TMEM259, TMEM43, TMEM44, TMEM45A, TMEM54, TMEM63B, TMEM91, TMEM92, TMSB10, TMSB4X, TMT1B, TMX3, TNFAIP2, TNFAIP3, TNFAIP6, TNFAIP8, TNFRSF10B, TNFRSF10D, TNFRSF14, TNFRSF1A, TNFRSF1B, TNFRSF4, TNFSF10, TNFSF12, TNFSF13B, TNFSF9, TNIP1, TNIP2, TNS2, TOMM40, TOMM7, TOP2A, TP53, TP53I11, TP53I13, TP53INP1, TPD52L2, TPI1, TPM1, TPM3, TPP1, TPPP3, TPRKB, TPSAB1, TPSB2, TPT1, TPX2, TRA2A, TRABD, TRABD2B, TRADD, TRAF1, TRAF2, TRAF3IP2, TRAFD1, TRAPPC2L, TREM2, TRIAP1, TRIB3, TRIM14, TRIM15, TRIM21, TRIM22, TRIM38, TRIM47, TRIM55, TRIM56, TRIP10, TRIR, TRMT1, TRMT112, TRMT2A, TRPT1, TRPV2, TSC22D3, TSPAN18, TSPAN4, TSPAN9, TSPO, TSPYL2, TSR3, TTC1, TTC31, TTC39A, TTYH3, TUBA1A, TUBA1B, TUBA1C, TUBB, TUBB6, TUBGCP6, TULP3, TUSC1, TXNDC15, TYK2, TYMP, TYMS, TYROBP, UACA, UBA2, UBA5, UBA52, UBA7, UBAC2, UBC, UBE2B, UBE2D2, UBE2J1, UBE2L6, UBE2M, UBE2Q1, UBE2Z, UBXN11, UBXN6, UCKL1, UFC1, UFM1, UGCG, UGT2A3, ULK1, ULK3, UNC5B, UNC93B1, URM1, UROD, USE1, USF1, USF2, USH1C, UXT, VAMP5, VASH1, VASP, VAT1, VAV1, VCAM1, VCAN, VDAC1, VEGFA, VEGFB, VEGFC, VIM, VKORC1, VMP1, VPS11, VPS28, VSIG4, VSIR, VWA1, VWCE, VWF, WAS, WASF2, WASHC3, WDFY1, WDR13, WDR46, WDR5, WDR54, WDR81, WDR91, WIPF1, WSB1, WWC3, WWTR1, XRCC1, YBX3, YDJC, YEATS2, YIPF5, YJU2B, YPEL2, YPEL3, YWHAG, YWHAH, ZBED1, ZBTB7B, ZC3HAV1L, ZC3HC1, ZEB1, ZFAND2A, ZFAND2B, ZHX2, ZMIZ2, ZNF189, ZNF205, ZNF22, ZNF320, ZNF385A, ZNF395, ZNF524, ZNF532, ZNF581, ZNF608, ZNF622, ZNF688, ZNF692, ZNF768, ZNF83, ZNF888, ZRANB2, ZRSR2, ZYX

Column: ADVS-9999-e76622-s003.xlsx-Sheet1-Table_S2_Geneset_of_GOCC_PLASMA_MEMBRANE_REGION; ADVS-13-e76622-s005.xlsx-Sheet1-Table_S2_Geneset_of_GOCC_PLASMA_MEMBRANE_REGION
Genes (1332): ABCA1, ABCA7, ABCA8, ABCB1, ABCB11, ABCB4, ABCB5, ABCC1, ABCC10, ABCC11, ABCC2, ABCC3, ABCC4, ABCC5, ABCC6, ABCC8, ABCG2, ABCG5, ABCG8, ABHD17A, ABHD17B, ABHD17C, ABHD6, ACE2, ACP4, ACTN2, ACY3, ADAM10, ADAM11, ADAM17, ADAM20, ADAM21, ADAM22, ADAM23, ADAM29, ADAM30, ADCY1, ADCY3, ADCY8, ADCYAP1R1, ADD2, ADGRB3, ADGRE2, ADGRG2, ADGRL1, ADGRL2, ADGRV1, ADORA1, ADORA2A, ADORA3, ADRA1A, ADRA1B, ADRA2A, ADRB2, ADTRP, AGER, AHCYL1, AIF1, AIF1L, AJAP1, AJM1, AKAP5, AKAP6, AKAP7, AKAP9, AKR1A1, AKT2, ALPK2, AMN, AMN1, ANK1, ANK2, ANK3, ANKRD45, ANO1, ANP32E, ANTXR1, ANXA1, ANXA13, ANXA2, AP2A1, AP2B1, AP2M1, APBA1, APC, APC2, APH1A, APP, APPL2, AQP1, AQP10, AQP2, AQP3, AQP4, AQP5, AQP7, AQP7B, AQP8, AQP9, ARC, ARF4, ARF6, ARHGAP45, ARHGEF18, ARHGEF2, ARHGEF4, ARL13A, ARL13B, ARPC1A, ARPC2, ASAH2, ASIC1, ASIC2, ASIC5, ASPM, ATAD1, ATF4, ATG9A, ATP12A, ATP1A1, ATP1A2, ATP1A3, ATP1B1, ATP1B2, ATP1B3, ATP2B1, ATP2B2, ATP2B3, ATP2B4, ATP2C2, ATP4A, ATP4B, ATP6AP2, ATP6V0A4, ATP6V0D1, ATP6V0D2, ATP6V1A, ATP6V1B1, ATP6V1B2, ATP6V1E1, ATP6V1G1, ATP7A, ATP7B, ATP8B1, AURKA, B4GALT1, BAIAP2, BBIP1, BBS1, BBS2, BBS4, BBS5, BBS7, BBS9, BEST1, BEST2, BMPR1A, BMPR2, BMX, BRWD1, BSG, BSND, BST2, C1QA, C1QC, C1QTNF5, C2CD2L, C2CD5, C5AR1, C5AR2, CA11, CA12, CA14, CA4, CA9, CACNA1C, CACNA2D1, CACNA2D2, CACNA2D3, CACNG2, CACNG3, CACNG4, CACNG5, CACNG7, CACNG8, CADM1, CADM3, CADPS2, CALHM1, CALHM3, CASK, CASR, CAV1, CAV2, CAV3, CAVIN1, CAVIN2, CAVIN3, CAVIN4, CBL, CBLIF, CBLN1, CD177, CD1D, CD300LG, CD34, CD36, CD38, CD44, CD81, CD8A, CD9, CDC50A, CDH1, CDH10, CDH13, CDH15, CDH16, CDH17, CDH2, CDH8, CDHR1, CDHR2, CDHR5, CDKL5, CEACAM1, CEACAM20, CEACAM5, CEACAM6, CEACAM7, CEP55, CFAP126, CFL1, CFTR, CHRM1, CHRM2, CHRM3, CHRM4, CHRM5, CHRNA1, CHRNA10, CHRNA2, CHRNA3, CHRNA4, CHRNA5, CHRNA6, CHRNA7, CHRNA9, CHRNB1, CHRNB2, CHRNB3, CHRNB4, CHRND, CHRNE, CHRNG, CIB1, CLASP2, CLCA2, CLCA4, CLCN2, CLCN3, CLCNKA, CLCNKB, CLDN1, CLDN17, CLDN19, CLDN3, CLDN4, CLDN5, CLDN6, CLDN7, CLDN8, CLDND1, CLIC5, CLMP, CLN3, CLRN2, CLSTN1, CLSTN2, CLSTN3, CLTA, CLTB, CLTRN, CNGA1, CNGA2, CNGA4, CNGB1, CNIH2, CNIH3, CNKSR2, CNKSR3, CNNM2, CNNM4, CNR1, CNR2, CNTFR, CNTN1, CNTN2, CNTN5, CNTN6, CNTNAP2, CNTNAP4, COL13A1, CORO1C, CPLX3, CPO, CR1, CRB1, CRB2, CRB3, CRHR1, CRIPTO, CRKL, CRYAB, CSMD2, CSPG4, CSPG5, CTNNA1, CTNNA2, CTNNB1, CTSB, CTSK, CTSL, CUBN, CXADR, CYBA, CYBRD1, CYP4A11, CYP4F12, CYP4F2, CYS1, DAG1, DAGLA, DBN1, DCC, DCTN3, DDN, DDR2, DENND1A, DGKB, DGKI, DHRS3, DIAPH1, DIAPH3, DIO1, DLC1, DLG1, DLG2, DLG3, DLG4, DLL1, DMD, DMTN, DNAJA3, DNAJC6, DNM2, DOCK8, DOK7, DPEP1, DPP4, DRAM2, DRD1, DRD2, DRD5, DSG1, DSG2, DSP, DST, DSTYK, DTNB, DTNBP1, DUOX1, DUOX2, ECRG4, ECT2, EEF1A1, EFCAB7, EFNA5, EFNB1, EFNB2, EFNB3, EGFR, EHD1, EHD2, EHD3, ELFN1, ELFN2, EMP2, ENO2, ENPEP, ENPP1, ENPP3, ENTPD1, EPB41, EPB41L3, EPB41L5, EPCAM, EPHA2, EPHA4, EPHA7, EPHB2, EPPK1, EPS15, EPS8, EPS8L1, EPS8L2, EPS8L3, ERBB2, ERBB3, ERBB4, ERBIN, ERC1, ERC2, EVC, EVC2, EZR, F2R, F2RL2, FAIM2, FAM107A, FAP, FARP1, FASLG, FAT1, FBXO2, FBXO45, FCRL3, FERMT1, FERMT2, FFAR4, FGD2, FGD5, FGF22, FGR, FLOT1, FLOT2, FLRT2, FLRT3, FMR1, FN1, FOLR1, FRMD1, FRMD6, FRMPD2, FSCN1, FSCN3, FSD1, FXYD1, FXYD2, FXYD4, FXYD5, FXYD6, FZD3, FZD6, FZD9, GABBR1, GABBR2, GABRA1, GABRA2, GABRA3, GABRA4, GABRA5, GABRA6, GABRB1, GABRB2, GABRB3, GABRD, GABRE, GABRG1, GABRG2, GABRG3, GABRP, GABRQ, GABRR1, GABRR2, GABRR3, GAD2, GAP43, GASK1A, GHSR, GJA1, GJB6, GLRA1, GLRA2, GLRA3, GLRB, GM2A, GNA12, GNA13, GNAO1, GNAS, GNAT1, GNAT2, GNAT3, GNB5, GP2, GPER1, GPHN, GPI, GPIHBP1, GPM6A, GPR143, GPR151, GPR157, GPR158, GPR161, GPR179, GPR37L1, GPR88, GRIA1, GRIA2, GRIA3, GRIA4, GRID1, GRID2, GRID2IP, GRIK1, GRIK2, GRIK3, GRIK4, GRIK5, GRIN1, GRIN2A, GRIN2B, GRIN2C, GRIN2D, GRIN3A, GRIN3B, GRIP1, GRIPAP1, GRM1, GRM2, GRM3, GRM5, GRM7, GSG1L, GUCY2D, HAS2, HAX1, HCK, HCN1, HCN2, HDAC6, HEPH, HHIP, HIP1R, HLA-G, HMCN1, HMCN2, HPCA, HPGD, HPN, HSP90AA1, HTR1B, HTR2A, HTR3A, HTR3B, HTR3C, HTR3D, HTR3E, HTR5A, HVCN1, HYAL2, ICAM2, IDE, IFIT5, IGFBP2, IGSF21, IGSF5, IGSF8, IGSF9, IGSF9B, IL10RA, IL1RAPL1, IL31RA, IL6R, INPP5K, INPPL1, INSR, IQCE, IQGAP1, IQSEC3, IRS1, ITGA3, ITGA5, ITGA8, ITGA9, ITGAM, ITGAV, ITGB1, ITGB2, ITGB3, ITGB4, ITLN1, ITPK1, ITSN1, ITSN2, IZUMO1R, JAG1, JAK2, JCAD, KANK1, KATNBL1, KCNA1, KCNA2, KCNA5, KCNB1, KCNC1, KCNC2, KCNC3, KCNC4, KCND1, KCND2, KCND3, KCNE1, KCNE2, KCNE4, KCNH1, KCNJ10, KCNJ16, KCNJ2, KCNJ3, KCNJ4, KCNJ8, KCNJ9, KCNK1, KCNK2, KCNMA1, KCNN4, KCNQ1, KCNQ4, KCNQ5, KCTD12, KCTD16, KCTD8, KIAA1614, KIF17, KIF18A, KIF20A, KIFAP3, KL, KLHDC8B, KNCN, KRT19, KRT8, KSR1, LAMP5, LCP1, LCP2, LCT, LDLR, LDLRAP1, LEPR, LHFPL4, LHFPL5, LIMA1, LIN7A, LIN7B, LIN7C, LINGO2, LIPE, LMO7, LPAR1, LPAR2, LPO, LRFN1, LRFN2, LRFN3, LRFN4, LRFN5, LRP1, LRP2, LRP4, LRP6, LRP8, LRRC15, LRRC4, LRRC4B, LRRC4C, LRRC7, LRRK2, LRRTM1, LRRTM2, LRRTM3, LRRTM4, LYPD4, MACF1, MAGEE1, MAL, MAL2, MAP4K2, MAP7, MAPK1, MAPK3, MAPRE1, MAPT, MARVELD2, MASTL, MCHR1, MEGF11, MEN1, MET, MFRP, MGAM, MICALL1, MIP, MKLN1, MLC1, MOSMO, MPDZ, MPP2, MPP3, MREG, MS4A1, MS4A4A, MSN, MTCL1, MTDH, MTMR2, MTMR6, MTMR9, MTSS2, MTTP, MUC1, MUC13, MUC17, MUC20, MUSK, MXRA8, MYH10, MYH9, MYLK, MYO10, MYO1A, MYO1C, MYO1D, MYO6, MYO7A, MYOF, NAALADL1, NAIP, NAPA, NAPEPLD, NCAM2, NCKAP1, NCSTN, NDE1, NDRG4, NDUFS7, NECTIN1, NECTIN3, NEDD4, NEDD4L, NEDD9, NEO1, NETO1, NETO2, NEU3, NF2, NHERF1, NHERF2, NHERF4, NHS, NINJ1, NIPSNAP1, NKD2, NLGN1, NLGN2, NLGN3, NLGN4X, NLGN4Y, NME1, NOD1, NOD2, NOS1, NOS1AP, NOS3, NOTCH1, NPC1L1, NPTN, NRCAM, NRG1, NRGN, NRP1, NRP2, NRXN1, NRXN2, NRXN3, NSG1, NSG2, NTNG1, NTNG2, NTRK3, NUMB, OCEL1, OCLN, OPN4, OPRD1, OPRK1, OPRL1, OR2A4, ORAI1, OSCP1, OSMR, OTOA, OTOF, OTOG, P2RX1, P2RX2, P2RX6, P2RY1, P2RY12, PACSIN1, PACSIN2, PAK1, PALM, PALM2AKAP2, PALS1, PAPPA2, PARD3, PARD3B, PARD6A, PARD6B, PARD6G, PATJ, PCDH10, PCDH17, PCDH8, PCDH9, PCDHB13, PDE2A, PDE4A, PDE4D, PDE6A, PDE6B, PDE6G, PDE6H, PDE9A, PDGFB, PDGFRB, PDLIM4, PDPN, PDXP, PDZD11, PDZK1, PDZK1IP1, PEX19, PFKM, PHLPP2, PI4K2A, PIANP, PICALM, PICK1, PIEZO1, PIP5K1A, PIP5K1C, PITPNM1, PKD1, PKD1L1, PKD2, PKD2L1, PKHD1, PKHD1L1, PKN1, PKN2, PLA2G4F, PLB1, PLCD3, PLCG1, PLCG2, PLD1, PLD2, PLEK, PLEK2, PLEKHA1, PLEKHG4B, PLEKHG6, PLEKHO1, PLET1, PLK4, PLLP, PLPP1, PLPP2, PLPP3, PLPPR4, PLVAP, PLXNB1, PLXND1, PNOC, PODXL, POPDC1, PPFIA2, PPP1CC, PPP1R9B, PRCD, PRKAA1, PRKACA, PRKAR1A, PRKAR2A, PRKCG, PRKCI, PRKCZ, PRKG2, PROM1, PROM2, PRR7, PRRT1, PRRT2, PRTN3, PSD, PSD2, PSD3, PSD4, PSEN1, PSEN2, PSENEN, PSTPIP1, PTCH1, PTEN, PTGIS, PTH1R, PTPRD, PTPRH, PTPRJ, PTPRO, PTPRQ, PTPRS, RAB11A, RAB11FIP3, RAB11FIP4, RAB17, RAB18, RAB21, RAB25, RAB27A, RAB27B, RAB34, RAB35, RAB3GAP2, RAB8A, RAC1, RACGAP1, RALA, RANGRF, RAP2A, RAPGEF2, RAPGEF6, RAPSN, RASGRP2, RDH12, RDX, RGS7, RGS7BP, RGS9, RHBG, RHCG, RHO, RHOA, RHOB, RHOC, RIGI, RIMS1, RIMS2, RIMS3, RIMS4, RIPOR2, RNF10, ROBO2, ROM1, RP2, RPH3A, RPS3, RYK, S100G, S100P, SAPCD2, SARM1, SCARB1, SCIMP, SCN10A, SCN3A, SCN5A, SCNN1A, SCNN1B, SCNN1D, SCNN1G, SCRIB, SCTR, SELE, SELPLG, SEMA4B, SEMA4C, SEMA4D, SEMA4F, SEPTIN12, SEPTIN2, SEPTIN6, SEPTIN7, SGCE, SH2D3C, SH3BGRL3, SH3YL1, SHANK1, SHANK2, SHANK3, SHC4, SHISA6, SHISA7, SHISA8, SHISA9, SHROOM1, SHROOM2, SHROOM3, SHROOM4, SI, SIGMAR1, SIPA1L3, SKAP1, SLC10A1, SLC10A2, SLC11A2, SLC12A1, SLC12A2, SLC12A3, SLC12A5, SLC12A6, SLC13A1, SLC13A2, SLC13A3, SLC14A1, SLC14A2, SLC15A1, SLC15A2, SLC16A1, SLC16A10, SLC16A12, SLC16A2, SLC16A3, SLC16A5, SLC16A6, SLC16A7, SLC16A8, SLC17A1, SLC17A2, SLC17A3, SLC17A4, SLC17A5, SLC19A1, SLC1A1, SLC1A2, SLC1A3, SLC1A5, SLC1A6, SLC1A7, SLC20A2, SLC22A1, SLC22A11, SLC22A12, SLC22A13, SLC22A2, SLC22A3, SLC22A4, SLC22A5, SLC22A6, SLC22A7, SLC22A8, SLC22A9, SLC23A1, SLC23A2, SLC24A4, SLC26A1, SLC26A11, SLC26A2, SLC26A3, SLC26A4, SLC26A5, SLC26A6, SLC26A7, SLC26A9, SLC27A1, SLC27A4, SLC27A5, SLC28A1, SLC28A2, SLC28A3, SLC29A1, SLC29A2, SLC29A4, SLC2A1, SLC2A13, SLC2A2, SLC2A5, SLC2A7, SLC2A9, SLC30A1, SLC30A5, SLC31A1, SLC34A1, SLC34A2, SLC34A3, SLC36A1, SLC38A1, SLC38A3, SLC38A4, SLC39A10, SLC39A14, SLC39A3, SLC39A4, SLC39A5, SLC39A6, SLC39A8, SLC3A1, SLC3A2, SLC40A1, SLC41A1, SLC43A1, SLC43A2, SLC43A3, SLC44A4, SLC46A1, SLC47A1, SLC47A2, SLC4A1, SLC4A10, SLC4A11, SLC4A2, SLC4A4, SLC4A5, SLC4A7, SLC4A8, SLC4A9, SLC51A, SLC51B, SLC52A3, SLC5A1, SLC5A10, SLC5A11, SLC5A12, SLC5A2, SLC5A3, SLC5A6, SLC5A7, SLC5A8, SLC60A2, SLC67A1, SLC6A11, SLC6A12, SLC6A13, SLC6A14, SLC6A18, SLC6A19, SLC6A2, SLC6A20, SLC6A3, SLC6A4, SLC6A6, SLC6A7, SLC6A8, SLC6A9, SLC75A1, SLC7A1, SLC7A11, SLC7A13, SLC7A5, SLC7A7, SLC7A8, SLC7A9, SLC8A2, SLC8A3, SLC9A1, SLC9A2, SLC9A3, SLC9A4, SLC9A5, SLC9A8, SLC9B2, SLCO1A2, SLCO1B1, SLCO1B3, SLCO1B3-SLCO1B7, SLCO1C1, SLCO2A1, SLCO2B1, SLCO3A1, SLCO4A1, SLCO4C1, SLCO5A1, SLCO6A1, SLITRK1, SLITRK2, SLITRK3, SLITRK5, SMO, SMPD2, SNAP25, SNAP29, SNAP91, SNCAIP, SNTG1, SORBS1, SORBS2, SORCS2, SORCS3, SPATA13, SPEF1, SPIRE1, SPIRE2, SPRED1, SPRY2, SPRY4, SPTBN1, SPTBN2, SRC, SRGAP2, SRPX2, SSH1, SSPN, SSTR3, ST14, STAMBP, STC1, STIM1, STK26, STK39, STRN, STX11, STX19, STX1A, STX1B, STX2, STX3, STX4, STXBP1, STXBP2, STXBP3, SUSD4, SVIL, SVOP, SYAP1, SYDE1, SYDE2, SYNDIG1, SYNE1, SYNE2, SYNJ1, SYP, SYT1, SYT11, SYT7, SYTL1, TACR1, TACR3, TACSTD2, TAMALIN, TAS2R4, TAS2R43, TAS2R46, TBC1D10C, TCIRG1, TCTN2, TCTN3, TEK, TENM2, TESC, TEX101, TF, TFPI, TFRC, TGFA, TGFBR2, TGFBR3, THBD, THEM4, THY1, TIRAP, TJP1, TLN1, TLR9, TMEM108, TMEM114, TMEM17, TMEM174, TMEM231, TMEM235, TMEM240, TMEM67, TMUB1, TNFRSF10A, TNIK, TPM1, TRAPPC4, TREM2, TRPA1, TRPC4, TRPM6, TRPM8, TRPV1, TRPV4, TRPV5, TSHR, TSPEAR, TTC8, TTYH1, TWF1, TXNDC15, UMOD, UNC13A, UNC13B, UNC13C, UNC5A, UPK1A, UPK1B, UPK2, UPK3A, USH2A, UTRN, VANGL2, VASP, VEZT, VSIG1, VWC2, WASF2, WDPCP, WDR73, WHRN, WWC1, ZC4H2, ZDHHC17, ZFYVE19, ZG16B, ZMYND10, ZNRF2
